Paper: PMC6834817
Gene lists read by software from the paper's tables and supplementary files (Rummagene). Names were converted to human gene symbols, whatever the organism studied; row order is not kept.

Column: 41181_2019_Article_78.nxml--Target
Caption: remains one of the major causes of mortality in the western world (Organisation WH 20**1**)  Overview of nuclear imaging tracers for immune checkpoints. Only tracers that have been published and used in at least preclinical in vivo studies are described in the tables belowClinicaly usedPD-1PD-L1IDO/TDOA2aRPreclinically usedCTLA-4CD80/ CD86CD80OX40CD276
Genes (6): TNFRSF4, CD80, CD276, ADORA2A, CTLA4, CD274
